Paper: PMC2248164
Gene lists read by software from the paper's tables and supplementary files (Rummagene). Names were converted to human gene symbols, whatever the organism studied; row order is not kept.

Column: 1471-2350-9-2.nxml--Gene
Caption: analysis. In concordance with the subsequent FISH findings the deletion breakpoint was revised to 15q**2**  USCS known genes in 93.86–100.30 Mb on chr 15 based on RefSeq, Uniprot annotation, and Genbank mRNAIGF1RTTC23MEF2AADAMTS17LINS1ASB7ALDH1A3LRRK1CHSY1SELSSNRPA1TM2D3TARSL2OR4F4
Genes (13): ADAMTS17, ALDH1A3, ASB7, CHSY1, IGF1R, LINS1, LRRK1, MEF2A, SELENOS, SNRPA1, TARS3, TM2D3, TTC23
